Source: Rummagene, which extracts columns of genes from supplementary tables. Genes are given as human symbols even where the study used another organism, and not in the table's order.

Genes (5): METTL3, RPTOR, SLC2A1, SLC2A3, SLC2A4
Column: cm9-137-1563-s001.pdf-0-Unnamed_0

Paper: PMC11230790
